Source: Rummagene, which extracts columns of genes from supplementary tables. Genes are given as human symbols even where the study used another organism, and not in the table's order.

Genes (10): COL4A1 COL4A3 COL4A4 GATA3 NPHP1 PROKR2 SLC4A1 SMARCAL1 UMOD WT1
Column: frtra-02-1342471.nxml-Table_2-Gene

Paper: PMC11235289
